Paper: PMC5870775
Source: Rummagene, which extracts columns of genes from supplementary tables. Genes are given as human symbols even where the study used another organism, and not in the table's order.

Column: causalr_supplementaryinformation_btx425.docx-1-NodeName
Caption: **Supplementary data**  Click here for additional data file
Genes (10): IFNA1 IFNG IL18 IL1A IL1B IRF5 IRF7 MEOX2 NGF TNF
